Paper: PMC12518879
Source: Rummagene, which extracts columns of genes from supplementary tables. Genes are given as human symbols even where the study used another organism, and not in the table's order.

Column: sj-pdf-1-jpp-10.1177_08971900251347506.pdf-7-Unnamed_0
Genes (5): RPS27, FAU, HTR1E, RPS29, RPS28

Column: sj-pdf-1-jpp-10.1177_08971900251347506.pdf-9-Unnamed_0
Genes (5): RPS20, RPS19, RPS21, RPS18, RPS17
